Source: Rummagene, which extracts columns of genes from supplementary tables. Genes are given as human symbols even where the study used another organism, and not in the table's order.

Genes (1290): CD79B, SLC35F5, MROH1, LIN28B, TUT7, LITAF, KIAA0586, RBM48, RASGEF1B, CENPW, ARPP21, DNA2, LYZL1, POM121L2, GRB10, KLHDC8B, AMZ1, SNRPC, COL11A2, FGF18, NEIL2, COL11A1, RFX7, INSR, PLAG1, GNG2, KLF14, ATAD2B, COBLL1, UBE4B, ZZZ3, BABAM2, CATSPER4, PITPNC1, C1orf167, RPAP1, ANO3, BSN, RAMP2, PLCD3, BCL2L2, OR2J3, VPS53, HTT, SBF2, DAB2IP, GSDMC, DCAF16, CPA5, BTN2A2, AMPD3, METRN, ZFYVE9, SFXN2, EXOSC9, HSPA4, HDGFL3, ANTXR1, CLOCK, TOM1L2, NUP205, POLA2, MYO1F, RPS6KB1, IQCN, PIGU, SGF29, UBA7, BTN3A2, NFKBIL1, GATA4, NCOA1, XKR9, DIP2B, ADAMTS2, RBBP8, RBMS1, RPS6KA5, BUD23, DDAH1, ATXN3, HLA-DQA2, PSMD4, RAD51, TRMT11, ADAMTS8, SOCS2, APOE, SEMA3D, CDC25A, H2BC9, NFS1, CALCB, ID4, TOM1, SPOCD1, TKT, HLA-F, NMT1, VMP1, CCND3, ASTN1, ARHGEF15, RUFY2, CXXC5, GHSR, TOP1MT, DTNB, ITIH3, PTPRG, RNF150, NID2, OTUD7B, ZMIZ1, PACS1, BOK, NPR3, COL6A5, TGFB2, MAMSTR, STOML1, LATS2, POLR2A, ADAM15, ELL, NFATC2, OTUD4, SH3PXD2B, POU5F1, DLG1, SCGN, ZCCHC8, GLT8D1, ABCA1, ADAMTSL3, C8orf34, ZNF318, KIFAP3, PTPN11, PACSIN1, SOCS5, TAB2, ITPR2, FGFR4, E2F2, MRPS21, CELSR3, ACSS2, SUPT3H, KCNQ1, EBF1, VTA1, GBA1, C6orf58, RANBP10, NPAS4, INPP5E, ABRAXAS2, GAL3ST1, TMCC1, CLIP1, NUCB2, PEX1, EYA2, MGRN1, CYP21A2, RSPO3, PSMD12, FAF1, ADAM28, PPIF, MYO9B, TTBK1, RNF157, ADGRV1, ZSCAN2, DNM3, PTEN, TTC39A, HOXA9, ALPK3, ADAMTS10, SLC9A5, KNL1, NR3C1, FUBP1, BHLHE41, CEP41, NEU1, IQCH, ATP6V0A1, MAPK14, PNPT1, SLC22A3, SLC22A11, TENT5A, CROCC, CDK10, TBX4, EML3, FAM110D, OR2J2, DHX16, HAPLN3, STC1, CCDC85B, CDC27, TMEM100, HDAC7, RBL2, ATP6V0A2, ZNF678, ISG20, PITX1, CNBD2, XKR6, DEFB136, ZSWIM5, HOXA3, ATP13A2, ZCCHC2, PDE5A, CRPPA, EBPL, SPATA20, PEAK1, TSEN2, POM121, DNAH1, ARHGAP27, SAR1B, SV2A, WNT2B, RSRC2, SERPINA1, HLA-DQA1, KLHL29, COL8A1, EMILIN2, OVOL1, WDR35, NFIX, PKD1, STON1-GTF2A1L, LTA, SLC35D2, CPD, ZHX3, PBRM1, AHNAK, FBLN2, UBALD2, PAPPA, PDIA4, VGLL2, ZBTB4, LRRC43, ERRFI1, TSPAN3, AKAP7, NSD1, IP6K1, COL24A1, STX1A, RFT1, ABCC1, DBNDD1, BARX1, C6orf15, PARP10, HORMAD1, ATAD5, DEF8, FAM53A, HLA-DRB1, BCAR3, LAMA4, HOMER2, TRH, APAF1, ANKRD11, CTBP2, PID1, MYO6, MFSD2B, CHSY1, CENPO, ADCY5, OPTC, PPA2, BCL2L11, IL20RB, EPB41L2, SFI1, STAB1, WARS2, H4C5, ZFP57, KANSL1, PTPDC1, AP3B1, PPP2R5A, CDCA2, HEY2, CREB5, FBLN5, TBC1D14, VGLL3, HOXC13, HABP4, GANAB, RPS10, ZNF638, SKIC2, PIGQ, ZNF322, ZBTB7B, DEFB134, PTPN12, NCAPG, EIF2AK3, LRRC1, FER, BAZ1B, INS-IGF2, CFH, SH3GL3, TRIM8, ADGRG6, MTOR, SYT13, CPEB4, STK35, SOX7, FHL2, RFNG, WDR97, CFL1, ERCC6L2, BTN1A1, CAVIN1, TMEM176A, GIP, JAZF1, FIG4, SLC44A4, SDR16C5, ARFGEF2, ZNF436, CDC42EP3, ZNRF3, ZNF341, COL6A2, ILRUN, PLXND1, PLCE1, TBX18, JHY, BTN2A1, OR2I1, HMCES, HSCB, TCF7L2, ARID5B, MMS19, RPS6KB2, KDM2A, CDK6, GATB, ABHD5, TLN2, ZC3H11B, PGP, CDC42BPA, CAPZB, PASK, ADAMTS3, CMSS1, SKIDA1, ARNT, PRSS38, HOMEZ, INO80D, SCG5, APOLD1, ITGA9, RAB40C, KIZ, SPTBN2, RXFP4, GRK5, NCOA2, SMLR1, HERPUD1, CEBPG, CASTOR1, ZNHIT6, FAM184B, KLF13, SMAD3, SLC38A3, TMEM40, SRFBP1, DENND2B, SPSB1, PALM2AKAP2, ZKSCAN4, PRKG2, RILPL2, WNT3, SENP7, BCKDHB, GPD1, ACAN, RAB11FIP4, CYTL1, MTMR11, ARL15, ARMC2, ZNF142, RRP15, CMIP, FIGN, RHOT2, TNFSF10, SMARCC1, PKN2, EPN3, KLHL31, MSRB3, TCP11, TOP6BL, PHC1, CATSPER3, C17orf67, CSHL1, KIF9, TMEM175, TCEA3, DCAF7, COL4A1, MLXIP, CFAP251, CCDC92, KNTC1, WT1, IFT122, GAK, SSH3, KCNT2, RALY, DGKQ, PLCL1, PPP1R3B, RAF1, ST7L, AIF1, DNM2, PRMT7, DNASE1L2, CPNE1, SULT1A1, CHCHD7, FGF1, STAU2, ANXA5, HSPA1A, PPL, AFG2A, STIP1, IGF1R, RRAD, MAB21L4, SBNO1, CRADD, BTG4, CALCR, PHTF2, COL5A1, BCL7A, IGF2BP3, SMTN, AOPEP, SKOR2, MCC, CDK5RAP1, CTSB, WDR24, DCST2, VARS1, TTLL4, H3C8, CCDC12, ZFAT, PTPN14, DEFB135, PLA2G15, BNC2, HMGA2, MPV17L2, PDCD6, NCOR2, MXD3, SCGB1D4, TSHZ2, STIL, AVL9, CDK15, SIPA1, OR2B2, TULP1, CACNA2D2, LIAT1, RAPSN, BICD2, STOX1, HLA-DQB1, ITGB5, RBPJ, MITF, TNKS, USP37, SLC38A11, HINT3, DPEP1, ANKS1A, FOXP2, VHL, SOWAHA, VIL1, GFPT2, TET1, COLGALT2, GALR1, MYO15A, MRPS33, CTU2, MFAP2, PSTPIP1, NRIP3, EFCAB12, DYM, H1-8, CDIP1, OGFR, PPARA, KMT5A, QRICH1, EHBP1L1, RAI1, SPTY2D1, SHBG, PSMA1, KCNN3, METTL8, LLPH, MMP16, EYA4, SEC11A, PNPLA2, ATXN1, ARHGEF3, BRAP, RFLNA, WBP11, XRN2, FBN1, C14orf39, DYSF, ASTN2, ZFP36L1, TRIB1, LOX, ITIH1, CTDSPL, IGF2, NRP1, SHLD1, GPX6, HLA-B, SLC68A1, COPB1, RTKN2, MON2, CCN1, SCARB1, SLCO6A1, TUBB, SPTBN5, AAR2, DOT1L, NYNRIN, TEAD1, NCOA6, AK9, VPS45, C16orf96, DEF6, CNTN2, MRAS, PML, METTL1, FZD9, PPP2R3A, SRD5A3, BLK, HERC3, GPANK1, ANKS3, FGF2, SLC28A1, CAPRIN2, MKX, ATP2B2, FRMD8, PHGR1, FDFT1, PCCB, CLDN23, RASA2, ADCY3, EBF2, NCKIPSD, COL6A1, RAB26, PLEC, IP6K2, TEX9, STAB2, PPIP5K2, NLGN2, UTP18, ITCH, MSI1, DRAM1, GRIK2, DRG2, TBX15, ACBD4, GRM4, NPAS2, ERLIN1, LACTBL1, MLX, MAP3K11, NUP37, BTN3A1, ACVR1C, KYAT3, TRIM38, MATN3, SNF8, CSGALNACT2, SMIM29, ZNF628, SMAD6, NFATC1, BOLA1, DSTYK, DOCK3, SNUPN, WDR81, BEND3, MAP1LC3A, PKD2L1, SLC44A2, SELENOP, USP53, B3GNT4, SH2B3, SLC17A1, CRIM1, FBN2, IMPG1, LAMB2, SEMA3B, TMEM184B, ANO1, CPED1, CLEC16A, NELFE, CAVIN4, CCDC91, ERGIC3, C1orf105, UQCC1, FAM177A1, EPO, EIF3H, GLI3, ABCB9, MPPED2, STX7, FILIP1, RIOK3, HAGHL, UBP1, COPG2, GGT7, TCTN2, BCL2, ERI1, MYO3B, RFLNB, ALKBH5, CSMD1, BAZ1A, GLI2, CPA1, NPPB, SH2B2, LTBP3, HDGFL2, BBX, TRA2A, TNFSF12, SETBP1, ELOVL4, SLC17A2, CSPG4, WDR74, H2AC8, MAPKBP1, CYP19A1, RMI1, SLC24A3, UQCR10, HMGXB4, ZNF423, TBX21, TSC22D2, PTCH1, SNX10, TCEA2, NUCLEOLIN, HOXC12, SCMH1, ETAA1, AUH, PDE4C, PIEZO1, SLIT3, CRHR1, NAT14, HMGA1, PRAG1, WASHC3, EHMT2, NF1, NKAIN1, MAPT, GOLGA6L4, NMU, FAM133B, GIGYF2, H6PD, ADAMTS5, SYN2, UBE2Z, TRIM26, ENTR1, DNAJA3, SRP14, KPNB1, TFAP4, EFEMP1, GORAB, ERC2, CCDC3, FKBP5, PRR5L, CD2AP, CPA4, MTRFR, RPS10-NUDT3, L3MBTL3, SCN4A, GID4, ADAMTS6, HRCT1, KIF1A, PRDM11, TRAP1, LY86, B4GALNT3, SMOC2, MPHOSPH9, MAP3K3, RANGAP1, AKR1E2, ACY3, PPM1B, ECRG4, NCR3, GATAD2A, STAT5A, COL9A2, MYPN, DGLUCY, CYBRD1, CCDC88B, GMDS, FNDC3B, HLA-DRB5, RALGAPA1, KIF27, TCF19, FAM13A, MKRN2, EML6, LTO1, CCDC62, MTHFR, BICC1, ROBO1, SYNE1, SLC66A3, HMGN4, NOTCH4, OR5V1, AKR1C2, GPSM3, APOC1, QRICH2, GYPA, EPB41L1, KAT5, TNFAIP8, CFAP65, ACOT7, BLTP3A, HECTD4, SHMT1, LMNA, FER1L5, H1-6, LCORL, SENP6, TRIP11, LTBP1, COMMD9, KDM5A, PTH1R, COPZ2, UIMC1, SMG6, PLEKHA1, HCAR1, HAUS8, COX7A2L, POC1A, FOXP1, H1-4, PITPNM2, RREB1, VGLL4, TCF15, DLAT, SRP54, GH2, WNT4, UHRF1, PRKAR2A, TRIM13, ELMO3, SEMA3G, UXS1, RXRG, FBXL16, NEK4, TLL1, SHISA5, SLC30A10, HLA-DRA, LHX3, EGR2, AAGAB, WSCD2, FEZ2, POMC, PXMP4, WDR82, SACK1C, RSBN1L, PFKFB4, UQCRH, PBLD, SCGB1A1, SH3YL1, ALPG, TMEM219, MLXIPL, EDEM3, ITGA11, COL4A2, LMX1A, MGA, ZSCAN9, CEP63, AP3D1, CENPP, MFHAS1, PRTFDC1, PDCL2, TNRC6A, ANAPC10, TAF11, CSTPP1, TSPAN9, CCDC66, CRISPLD2, EPC1, IGFBP3, SAMD4A, PLEKHG4, ZNF101, CDC14B, ESR1, SERPINH1, LRP4, CCDC71, PDE3B, CHRNB1, ZNF366, MVP, LMAN2, SCUBE3, CCDC33, MTA2, E2F7, PTPN9, CBFA2T2, IGF2BP1, LAMB1, NOG, CDC16, BMPR1A, SPRYD3, TAOK1, ZSWIM2, CDC42BPB, MYEOV, ZMYM4, SRL, GDF5, PAM, IMPG2, PRRX1, KCNJ15, ATP2B4, QSOX2, ANXA9, COQ8A, SLC35D4, UPF3A, EPS15, EFR3B, WHR1, BTN3A3, EIF2B1, SOX5, HNRNPR, KCNJ12, RPL6, PSG1, ATG7, NFATC4, GNAS, PRSS55, RABEP2, RARB, FANCL, MFGE8, VEGFA, TLK2, CLCN6, HERC1, WBP1L, ZNF536, VRK2, NT5DC2, HLA-DQB2, STIMATE, PADI2, ZBTB38, PARP12, MEGF9, MYT1, GLIS2, PCGF5, DMAC2, H2BC15, STAG1, LRP5, VPS37B, PEMT, TET2, DDX17, LEPR, USP49, KIF1B, H2BC5, RIN3, TRIM41, LUZP1, NSMCE2, BMF, DENR, PCSK5, OSBPL7, ECHDC1, PSORS1C1, RYBP, GHR, TMED7, HRH1, FLNB, ADAP2, JARID2, SUSD5, C5orf47, EPHB1, SMIM20, ZNF568, ACVR1, TSEN15, CRLF3, MBD4, COPG1, FOSL1, MSR1, SNAI2, TLCD3A, DLEU7, PPARD, BTNL2, ADH1C, OPRL1, ACTR1A, ADORA1, UQCRC1, RORA, FLOT1, DIS3L2, RAB18, SLC39A8, DEPTOR, RAD51B, FGFR3, USP3, CCT6A, TASOR, PRKCD, DNAH10, CNTLN, FAM167A, IGF1, PLA2R1, PUM1, HLX, ACTR3, DSE, ZNF462, LTBP2, MBTD1, SFXN4, ZAN, CHAC1, PC, CRISPLD1, ZNF276, HLA-DOB, NRDC, CCND1, FFAR4, ADAMTS17, PCGF3, CCHCR1, GSE1, E2F1, ERC1, RILPL1, CASKIN1, PPARG, COP1, SLC25A37, CABLES1, GRB2, HLA-G, ASZ1, MACROD1, AFF3, TBX10, HIP1R, SLC3A2, PAPPA2, EML4, AKR1C1, RIC8B, PIK3R1, RGL1, SSPN, DDR1, THAP4, CREB3L2, ZNF521, MRPL11, MUC22, COPS7A, COX6A1, CHD8, H2AC6, BMP6, ARL3, SKAP2, E2F3, SLBP, HACE1, PCBP3, ASH1L, HOXC4, TMEM270, IGF2BP2, MSRA, NRG2, SLC5A8, MNS1, DTX1, SLC22A2, ITGB8, PDPK1, ZKSCAN3, NISCH, ABT1, MROH9, PDE3A, NSG2, CARMIL1, BBS7, MYO18A, BPTF, SP7, TACR3, AKAP13, HLA-DMB, MON1A, ADAMTS9, ZNF354C, AHCY, RHOD, ELMO1, SLC38A9, MAPK4, LHFPL5, PHF20, ANAPC4, EZH1, TPCN2, RAPGEF3, GSS, RP1L1, LPA, MOG, PEPD, BAG6, MECOM, GTPBP1, TMEM165, RGS17, SLC12A2, UNC93B1, RASD1, STAT5B, LLGL1, NPEPPS, RUNX1, DNAJC27, ATP1B2, NMBR, CDKN2C, H3C4, CAND2, MAFB, RRAS2, HHIP, GABBR1, MAFF, NCOA7, CST6, FBXW11, GNA12, PRRT1, RNF135, SUGCT, MED20, ZC3H7B, CATIP, HFE, THADA, MTMR9, SYT12, SPRY1, GLCCI1, SUFU, SNAP47, ZNF367, PRRC2A, COL15A1, SIX1, KDM4B, MAST3, TWIST2, PDE8A, SDHB, TSBP1, TNNC1, MEF2D, ACP2, BMAL1, SIK2, H4C8, ABCB5, GRB14, BSX, TNXB, PRPF3, ASPSCR1, HDAC11, DIXDC1, SCYL1, RGP1, STC2, HLA-C, H3C11, TOP1, FLI1, LIPH, HOXA11, METTL16, ABCC10, TACC3, PHF21A, DAG1, H4C1, SMOX, TRPC4AP, ALDH3B2, EDEM2, SDHA, PRUNE1, AKTIP, NFE2L3, SDC1, XPC, PRSS16, SPIRE2, PARPBP, BMAL2, SEMA3C, GSTP1, SHC1, ATOH7, VEGFB, IL12RB1, SPON1, BCL7B, HLA-A, NPPC, REEP3, LOXL1, MEIS1, EFCC1, C2, DKK3, MICB, SPDEF, FSD2, SLC25A16, SREBF1, TLE3, SF3B1, TOMM40, SERPINA10, ARMC12, DNMT3A, HSD17B4, NFE2L2, SLC22A17, TSNAXIP1, TNF
Column: 41598_2021_89176_MOESM3_ESM.xlsx-IndSigSNPs-nearestGene
Caption: Supplementary Table S10

Genes (1363): ADORA1, RAMP2, TAP2, FANCC, KMT5A, ROBO1, PSG1, HERC3, MECOM, SFXN4, COL18A1, KANSL1, PIGQ, NR3C1, PTEN, AOPEP, VMP1, H2AC8, SLC9A5, PSMA6, SMIM20, MROH1, LEPR, GYPA, SLC44A2, OVOL1, UBE2I, PTPN12, BCL7B, MAPK4, PNPLA2, OPRL1, METTL1, NUP205, ZKSCAN4, NPAS4, EYA2, MSRB3, MITF, LLGL1, PDE8A, FUBP1, CREB3L2, TMEM100, DPEP1, HDGFL3, PSMB9, ERC1, BMP2, POU5F1, TACR3, TKT, MAMSTR, ASPSCR1, OR2J3, ALPK3, SENP7, RNF146, PRRT1, KIAA0586, HLA-DQA2, ANO3, CCND1, SYN2, ARFGEF2, MTA2, CDIP1, AVL9, VARS1, SDHD, SETBP1, FSD2, SLC22A2, SYNE1, SSPN, EFCAB12, DIS3L2, AK9, RPS10, RBBP8, DSTYK, TOP6BL, CNTN2, ABCB5, ZBTB7B, TCF7L2, JAZF1, GIP, MYO1F, OR2I1, UQCC1, H2BC5, COX6A1, VPS53, EIF3H, CTSB, HTT, RUFY2, AQP1, CRIM1, IP6K1, WDR81, ATOH7, UTP18, VGLL4, NRP1, CDC14B, MED20, TRIM41, OR2B2, MUC22, CELSR3, TTC39A, PCCB, ANKRD11, EHMT2, SYT13, SIK2, NLGN2, ATP6V0A2, SERPINA10, ZNF322, COL8A1, MON1A, LRRC43, CABLES1, TOP1, MYO3B, AIF1, AKAP7, ADAMTSL3, OTUD7B, WDR11, WBP1L, KIFAP3, ZHX3, NFATC1, ZC3H7B, XPC, USP53, HAUS8, HCAR1, HORMAD1, CTBP2, CTDSPL, AFG2A, HOXC13, IER3, GPANK1, CAPZB, ZNF184, CASTOR1, H1-4, NUP37, RPS6KB2, FGF18, C5orf47, TOP1MT, NPAS2, TBXT, SRP54, CPA1, CENPP, SPSB1, EDEM2, PPARG, RIOK3, BCL2L2, RNF7, SELENOP, SLC17A2, SENP6, PPP2R5A, TMEM40, CDKN2C, C6orf15, KIF1A, BMF, ARMC2, SAR1B, H2BC17, TMED7, TMEM176A, TNFAIP8, KPNB1, USP3, DNASE1L2, ARNT, MYO18A, PDPK1, SHBG, HLA-DRB5, LAMB2, NFS1, GLCCI1, RASGEF1B, DEF6, ZFP57, CEBPG, HAPLN3, KLHDC8B, UQCRC1, DENR, HMGXB4, ACTR3, VEGFB, MPHOSPH9, MAP3K11, ACVR1, NOTCH4, SUFU, FILIP1, CMIP, MACROD1, RRP15, PIGU, MYO15A, RAB40C, PHGR1, CDK15, H4C5, RPS6KB1, NUCB2, PSTPIP1, SLC24A3, DEFB134, H3C4, UPF3A, SLBP, TRIM26, RGP1, H1-8, MRTFB, GMDS, SH3GL3, PALM2AKAP2, DAB2IP, GATAD2A, STON1-GTF2A1L, SACK1C, ITCH, TLN2, IL12RB1, JADE2, ERC2, DNAJC27, KCTD6, MICB, C2, MICA, LIAT1, RAI1, PRSS38, BARX1, LRP5, MGRN1, CFAP65, STC1, MXD3, COL24A1, C1orf105, DNAH10, RRAS2, RSPO3, PPA2, RAPSN, TNNC1, PHF20, ZMIZ1, UBA7, HMGN4, ADAM15, HECTD4, ADGRG6, RFNG, ZSWIM2, KIF9, DTX1, MLXIPL, TMCC1, PEPD, LOX, LYPLAL1, FNDC3B, NYNRIN, CFH, THAP4, HDAC7, CDK2AP1, METTL16, SLC38A9, ZBTB38, ZFAT, TMBIM4, PDCL2, CRISPLD2, DLEU7, PRTFDC1, CSGALNACT2, ALAS1, PHF21A, NOG, HMGA2, DRAM1, MYT1, WSCD2, PHTF2, DRG2, GNG2, ADAMTS10, ZCCHC8, SPIRE2, HEXIM2, H1-6, OPTC, JUND, COL4A1, CDK5RAP1, H3C11, MAFB, ANKS1A, PRKCD, TTLL4, GAK, CCNL1, ADAP2, ZNF367, AKR1E2, BTG4, ZNF521, PC, ALKBH5, CNBD2, HLA-G, RTKN2, WARS2, SLC3A2, BAG6, C8orf34, SLCO6A1, FBLN2, SERPINH1, GGT7, PLEKHG4, SRP14, HOMER2, PITX1, GLI3, TNRC6A, GRM4, LRP4, ID4, TUT7, VGLL2, NPVF, GPX6, UBALD2, COMMD9, PCSK5, CDC42EP3, SLC39A8, CDC42BPB, PARPBP, UHRF1, DUT, EBF1, ALPG, FAM110D, LLPH, MKRN2, EPN3, ACVR1C, ECRG4, VPS37B, ATP13A2, MRPS33, ISG20, FGFR4, SHLD1, HHIP, HINT3, KIF1B, NSMCE2, NCOA1, GHR, HSPA1A, ARL3, ACSS2, ZNF142, PLPP1, PKN2, AP3D1, MKX, ZNF423, GRB2, UQCRH, PEX1, RAB18, DEF8, SMIM29, FOXP2, SIPA1, MFSD2B, H2BC15, BMAL2, KCNT2, SH2B2, KCNJ15, HMCES, ASZ1, RANBP10, MEF2D, ST7L, CLDN23, MLXIP, NUCLEOLIN, EML3, E2F7, IP6K2, ZDHHC7, MCC, TRMT11, DIXDC1, INPP5E, DCAF7, CEP63, ABHD5, RPL6, STC2, BCAR3, MBD4, ADH1C, SCGB1A1, CSTPP1, C6orf58, PNPT1, EFR3B, MEIS1, TACC3, SH2B3, TMEM270, WHR1, KDM5A, NCOA2, KDM4B, CHCHD7, SLC35D2, DAG1, CCDC12, DOCK3, BTN3A3, CSPG4, KLF13, TENT5A, SOX7, TPCN2, FAM53A, OR5V1, WDR35, WDR97, TSEN2, EFEMP1, RAD51B, LATS2, NF1, ELMO1, PCGF5, CREB5, CCDC92, CPA5, IGF2BP2, PGP, TWIST2, PTCH1, WNT2B, PRMT7, DNMT3A, WDR24, HERPUD1, NCOA6, HLA-B, DNM3, BCKDHB, RNF157, SMTN, RREB1, BMAL1, TFAP4, CPA4, KLF14, ZZZ3, ZNF101, ADAMTS9, SLC12A2, TRA2A, GPSM3, CBFA2T2, NEIL2, TLR9, USP37, ZSWIM5, DENND2B, BLK, BTN2A2, TRIM8, ABRAXAS2, CDC27, BAZ1A, HLA-A, CATIP, RUNX1, PLAG1, CCN1, CST6, RFX7, FANCL, SPTY2D1, SNAI2, ERCC6L2, CLOCK, AHNAK, NFE2L2, PRAG1, ANKS3, TMEM184B, CD79B, SCAND3, FIGN, PSORS1C1, L3MBTL3, RYBP, APOLD1, CRISPLD1, MRPS21, SUPT3H, TCF15, MAPT, JHY, EPO, SLIT3, POMC, TRIM27, TLK2, PPP2R3A, DOT1L, TSPAN9, FLNB, JUN, SOCS2, ATXN1, PRPF3, METTL8, QRICH1, SCUBE3, SPTBN2, GRK5, BMP6, ABCB9, SLC38A11, SDHA, MAP3K3, SULT1A1, RXFP4, PBLD, DEFB136, PAM, ACY3, EPS15, HOXC4, UBP1, DEFB135, B3GNT8, PRSS16, CARMIL1, NMBR, MTHFR, PRKG2, ADAMTS6, B3GNT4, BTN3A1, TSEN15, PPL, FAM13A, NKAIN1, RHOD, WBP11, SP7, COL4A2, ACTR1A, TNKS, MCHR2, SLC28A1, COL6A1, CPNE1, ATG7, B4GALNT3, TIMP4, CALCR, FAM167A, HIP1R, LRRC1, BEND3, HOXA9, PCGF3, ZNF366, SLC44A4, GID4, BPTF, ASTN2, SMAD3, MAPKBP1, COL11A1, LHFPL5, ZKSCAN8, DNAJA3, SREBF1, ZBTB4, DHX16, SNAP47, CPD, AKTIP, CITED2, CLIP1, ADAM28, H2AC12, KDM2A, PLA2G15, CDK10, NFKBIL1, TRAP1, RIC8B, ZNF628, RNF150, STUB1, STOML1, HLA-DRB1, SRL, COBLL1, PRKAR2A, MBTD1, RSRC2, RALY, MNS1, RALGAPA1, SCGN, IGF1R, CYTL1, SRD5A3, ZNF318, AKAP13, HOXA3, NFATC2, FER, FBN2, AP3B1, SLC22A3, PASK, NMU, DLAT, SLC22A11, RILPL1, LTA, SF3B1, GSE1, BOLA1, CLCN6, CASKIN1, CMSS1, COLGALT2, GRIK2, ZKSCAN3, HLA-C, PKD1, PXMP4, FZD9, ARHGAP27, LY86, SOCS5, FBLN5, C1orf167, STOX1, ATP2B4, MSRA, E2F3, RAD51, SNUPN, KLHL31, NRDC, RASA2, RAF1, ADO, FEZ2, EXOSC9, MATN3, ZC3H11B, ALDH3B2, ZFYVE9, PPARA, SLC30A10, PUM1, SBNO1, PPP1R3B, TEX9, LCORL, COPZ2, EGR2, NFE2L3, KNL1, SMOC2, KLHL29, COP1, CNTLN, GPD1, ZNRF3, AMZ1, SNX10, IFT122, WDR82, RAB11FIP4, SCMH1, MOG, ITIH1, BBS7, STK35, INS-IGF2, PITPNM2, LMNA, HRH1, PACS1, HLA-DQA1, GSTP1, TMEM175, RGS17, EYA1, DLG1, IGF2BP3, IQCN, MGA, SHMT1, ANTXR1, TNFSF10, ANAPC10, JARID2, H3C8, CCHCR1, IL20RB, NFATC4, PTPN14, HNRNPR, MYEOV, TGFB2, COL15A1, BHLHE41, ZCCHC2, MYO6, HRCT1, DEPTOR, ADGRV1, PITPNC1, PDE5A, BTNL2, ETAA1, CDC16, SCARB1, EZH1, EDEM3, CRPPA, SEMA3D, CRLF3, PSMD4, ITGA11, COPG2, KAT5, GSDMC, ITGB8, PSMA1, MAB21L4, PPM1B, MYPN, TRIB1, SLC25A37, MYO9B, CHD8, ESR1, ERI1, MAPK14, COL9A2, TRPC4AP, HDGFL2, INSR, SFXN2, CAVIN1, RGL1, KLF6, PKD2L1, EHBP1L1, GABBR1, NSD1, PRDM11, EMILIN2, TAF11, RASD1, H4C8, CDC25A, ZNF436, VTA1, OSBPL7, TUBB, DNAH1, EPB41L2, BICC1, C16orf96, SPTBN5, BICD2, CYBRD1, GOLGA6L4, SLC17A1, RAB26, FBN1, SH3YL1, HSD17B4, CD2AP, CAND2, ARL15, TOM1L2, CCDC33, ILRUN, EYA4, SPDEF, CFB, OGFR, UBE2Z, PLXND1, SEMA3B, SIX1, ADCY5, ARMC12, BBX, COL5A1, PRSS55, SUGCT, H6PD, VPS45, PDE3A, SLC68A1, IRS1, MMS19, MON2, SPATA20, SCN4A, RBPJ, FBXL16, CATSPER3, GLIS2, RPS10-NUDT3, DYNC1I2, BCL2L11, MSR1, POLA2, DTNB, MAFF, RPS6KA5, HLA-DQB1, ARHGEF3, CFL1, CRHR1, INO80D, APAF1, LTO1, PFKFB4, PRRC2A, DMAC2, MAST3, MTMR11, CCDC66, FRMD8, FHL2, ATXN3, PML, RBM48, DDX17, ZFP36L1, NID2, SERPINA1, OSM, BOK, ADAMTS2, SLC35D4, UBE4B, HLA-F, LHX3, SLC22A17, FAF1, NPEPPS, TCP11, GANAB, SKOR2, NCR3, AMPD3, SH3PXD2B, SMG6, PTPRG, NCOR2, BNC2, AHCY, CHRNB1, QSOX2, SPIN1, E2F2, SGF29, DNM2, DGLUCY, SPON1, CENPO, REEP3, GIGYF2, GLYCTK, HSCB, RILPL2, NISCH, TSHZ2, H4C1, BRAP, TAOK1, ALG9, TAB2, NCAPG, COL6A5, RIN3, GFPT2, RBMS1, FAM133B, BCL2, ZMYM4, CDC42BPA, ABCA1, ARID5B, TBX15, SLC66A3, ITGB5, ZFP41, GAL3ST1, CTU2, EFCC1, ZNF568, NPR3, GLT8D1, LPA, SSH3, SOWAHA, GATB, DCAF16, COL6A2, SPRYD3, OTUD4, SKIC2, GORAB, TBX21, SLC35F5, COPS7A, DBNDD1, OR2J2, TRIM13, WNT4, NRIP3, PIEZO1, TRIM38, EPC1, ZNF462, AKR1C1, GALR1, SCYL1, ZNF341, PDE3B, LTBP3, FFAR4, FAM184B, C17orf67, CAMKV, CALCB, DNA2, ABCC1, TNFSF12, ITPR2, MFHAS1, FLOT1, STX1A, CCDC91, CCDC3, MTRFR, STIP1, PRR5L, SLC25A3, SHC1, HLA-DRA, LOXL1, SUSD5, STIMATE, ZNF354C, CENPW, FAM177A1, PTH1R, ASH1L, PCBP3, HLA-DOB, TSBP1, BTN3A2, CYP19A1, GNA12, DYSF, STIL, TNXB, NFIX, XKR6, DSE, LYZL1, ABT1, ASTN1, ITIH3, APOC1, CLEC16A, AUH, EPHB1, PACSIN1, BABAM2, HLX, RARB, IMPG2, MVP, POC1A, CFAP251, RXRA, GBA1, CSMD1, STX7, RAPGEF3, SLC5A8, PTPN9, IQCH, KIZ, SNRPC, ANO1, BAZ1B, ZNF536, UNC93B1, GRB14, SDHB, TLL1, RMI1, RBL2, FER1L5, CSHL1, SNF8, PADI2, BCL7A, TBX4, PDCD6, STAG1, ZSCAN9, HSPA4, LACTBL1, HOXA7, CAPRIN2, VRK2, PEAK1, CXXC5, ZNF638, HOATZ, TBX10, BSN, STAT5A, COPB1, GRB10, ANAPC4, WASHC3, EML4, CPEB4, CHSY1, IGF1, VGLL3, SSC5D, KCNQ1, GDF5, SMLR1, PTPN11, ADCY3, DIP2B, H2AC6, BMPR1A, HOMEZ, MPPED2, RFT1, DDR1, HLA-DMB, PAPPA, SV2A, SDC1, SLC38A3, CAVIN4, KCNJ12, ZNF276, MRPL11, SMARCC1, PDIA4, SCGB1D4, WDR74, COPG1, CPED1, TET1, FKBP5, HMGA1, FBXW11, LUZP1, PLEC, TLE3, SYT12, STAB2, ATP6V0A1, CCND3, CCT6A, LAMB1, MFGE8, AAR2, HFE, TRIP11, ATP1B2, FGF2, TCEA2, SEMA3G, APOE, KYAT3, ITGB3, ADAMTS5, NPPC, PARP12, ATAD5, MRAS, SHISA5, LMX1A, TBX18, RABEP2, MSI1, ENTR1, RXRG, TRH, CDCA2, HOXA11, CCDC62, ACAN, CHAC1, TNF, NCOA7, ANXA5, FOXP1, IGF2BP1, EPB41L1, HAGHL, CRADD, PPIF, ITGA9, DCST2, ERLIN1, ADAMTS3, PBRM1, ACBD4, PEMT, DYM, GATA4, SMIM23, PAPPA2, HLA-DQB2, PRORP, STAU2, TASOR, SKAP2, ZSWIM6, SPAG17, MFAP2, ATAD2B, FIG4, BUD23, ACP2, DDAH1, TOMM40, SMUG1, SKIDA1, IGF2, EIF2B1, VHL, TULP1, TCF19, SPRY1, HACE1, HABP4, AFF3, THADA, IMPG1, PARP10, SOX5, BMP4, BOD1, CROCC, RFLNA, ECHDC1, BSX, FOSL1, CCDC71, KNTC1, RRAD, PIK3R1, FDFT1, HOXC12, STAB1, RFLNB, GH2, GTPBP1, UQCR10, SDR16C5, CCDC88B, C14orf39, SRFBP1, ADAMTS17, SEC11A, XRN2, NEK4, LTBP2, LMAN2, FLI1, H2BC9, COL11A2, VIL1, USP49, TSC22D2, POM121, ELMO3, RORA, METRN, PLCL1, FGF1, PLCE1, TCEA3, NKX2-1, PLEKHA1, ELL, MAP1LC3A, EML6, ELOVL4, TSPAN3, XKR9, NPPB, RANGAP1, EIF2AK3, ZSCAN2, MLX, STAT5B, BLTP3A, MEGF9, CEP41, TET2, CYP21A2, AAGAB, ACOT7, ZNHIT6, WT1, PPARD, LIPH, MROH9, CCDC85B, LIN28B, ZNF678, SLC44A1, GHSR, POLR2A, NT5DC2, PLA2R1, GSS, FERMT1, CEBPA, COX7A2L, NCKIPSD, ARHGEF15, TEAD1, TOM1, TMEM219, BTN2A1, ABCC10, NMT1, RNF135, WNT3, PSMD12, PID1, DKK3, EN1, PHC1, CACNA2D2, SBF2, TSNAXIP1, WDR5, COQ8A, TTBK1, PRUNE1, ATP2B2, ARPP21, IGFBP3, BTN1A1, HERC1, MTMR9, SMOX, ZAN, UXS1, NEU1, SCG5, CATSPER4, SLC25A16, MMP16, SMAD6, PDE4C, NSG2, SFI1, RSBN1L, TMEM165, NRG2, TCTN2, E2F1, AKR1C2, QRICH2, ANXA9, ERGIC3, PRRX1, GNAS, PTPDC1, SAMD4A, TLCD3A, MTOR, CDK6, TBC1D14, GLI2, RP1L1, KIF27, SEMA3C, EBPL, EBF2, LTBP1, ERRFI1, RHOT2, MPV17L2, PPIP5K2, CSH2, RPAP1, NELFE, LAMA4, KCNN3, HDAC11, SPOCD1, KLHL27, ADAMTS8, DGKQ, UIMC1, LITAF, POM121L2, PLCD3, VEGFA, FGFR3
Column: 41598_2021_89176_MOESM3_ESM.xlsx-IndSigSNPs-NEAREST_GENES
Caption: Supplementary Table S10

Genes (893): KLF14, CCHCR1, AHNAK, GANAB, CEP41, STIL, CCDC71, MECOM, MAPKBP1, MSRB3, ACOT7, BRAP, WDR97, CAPRIN2, BMAL1, AUH, BPTF, MPPED2, COL4A2, SOCS5, COL8A1, STOX1, PHGR1, VEGFA, ITGB8, COPS7A, SKAP2, FLNB, DCST2, PSMD4, SOX5, STAB2, EFR3B, KCNJ15, WNT3, SLC39A8, SLC12A2, EIF2AK3, ACAN, POM121, HHIP, ANKS3, ASH1L, H2BC5, NISCH, PDE3B, ZMYM4, TBX15, PHC1, PACS1, STX1A, IGF1R, PUM1, TSPAN3, OTUD4, QSOX2, LIN28B, ERLIN1, INSR, VPS37B, CDCA2, CFH, WARS2, PTEN, PALM2AKAP2, TTBK1, FBN1, PPARG, AFF3, POC1A, TRA2A, GFPT2, PID1, MRPL11, CFAP251, GLIS2, ZNF423, FAM13A, RFLNB, LMNA, COPZ2, ABHD5, CHSY1, SKIC2, SMG6, DEF8, PML, MAMSTR, JARID2, COL15A1, AVL9, DENND2B, TNRC6A, DLAT, UHRF1, LRRC43, EPB41L1, SV2A, MBTD1, WDR35, MLXIPL, PDE8A, COL11A2, DMAC2, ZFP36L1, GRIK2, KDM2A, E2F2, ZKSCAN3, ZNF536, COL6A2, PLAG1, COLGALT2, TRAP1, VRK2, PEX1, HOMEZ, METTL1, ACVR1C, ZNF678, AMZ1, DIP2B, EML6, SMAD6, AKR1C2, GRK5, HEY2, CREB3L2, RSPO3, FOXP2, RBL2, KDM5A, C14orf39, MAP3K11, ADGRG6, SBNO1, ZSWIM5, NRIP3, CHRNB1, HLX, TACR3, SLC17A1, CDK6, USP37, TET1, ABCC1, GLI3, SDC1, GALR1, PTPDC1, FLI1, ERC2, NUCB2, INPP5E, UBP1, PDE3A, RPS6KB1, TLK2, NCOR2, BCL2L11, MAPT, ADAMTS8, AHCY, DIS3L2, GRB2, FIG4, LRP5, XPC, PLEKHA1, PCCB, MYO1F, BCL7A, STAT5B, GTPBP1, PRRC2A, NPR3, CCND1, CYBRD1, HLA-DQA1, ZNF628, UBE2Z, NUP37, PTPN11, ISG20, PHF21A, NPPC, SPDEF, NRDC, MKRN2, H2BC9, FER1L5, H6PD, COL6A5, CTDSPL, COL11A1, HERC3, CRISPLD1, TCEA2, CMSS1, ZBTB38, RAB18, TASOR, MTHFR, FFAR4, PCBP3, ANXA5, AOPEP, HDGFL3, CST6, SPON1, MSR1, SUPT3H, FBN2, PRKCD, BCKDHB, HOXC12, NCOA1, PDPK1, CD2AP, ASPSCR1, PPP2R3A, EYA4, RGL1, SPRYD3, PASK, WSCD2, CDK15, ZHX3, AKR1C1, PNPT1, HIP1R, SERPINA1, ZNF366, PDCD6, MPHOSPH9, ROBO1, BICC1, NOG, RILPL1, RRAS2, ARL15, CCT6A, PEPD, SBF2, ASTN2, SH3GL3, PRRX1, TMEM219, ZNF638, SCUBE3, CPA1, GMDS, PIGU, SKOR2, SPATA20, B4GALNT3, PPM1B, SLIT3, CCND3, SLC44A4, RIC8B, ADAP2, CATSPER4, HINT3, E2F3, SNAP47, GIGYF2, ARPP21, CCDC66, ADAM15, GRB10, HSPA4, HCAR1, EDEM2, ADCY5, ITGA9, CTU2, MSI1, TMEM184B, CAPZB, C17orf67, IGF2BP3, LTBP2, PLCL1, COBLL1, IGF1, GATB, GNA12, ZNF341, RYBP, PNPLA2, HERPUD1, TRH, TLE3, ZBTB4, LEPR, SETBP1, STOML1, ILRUN, CCN1, COQ8A, RNF150, LLPH, UQCC1, PRKAR2A, TAF11, TBX10, PRKG2, DTNB, CCDC62, SYN2, CRIM1, AKTIP, PPP2R5A, ARID5B, EXOSC9, ITIH1, DEF6, COL5A1, BAZ1A, CPED1, CCDC12, DSTYK, TAOK1, RAI1, NF1, CLOCK, DNASE1L2, POU5F1, DNMT3A, IQCN, SLC38A9, SMOC2, CABLES1, SRFBP1, KAT5, GNG2, SYNE1, KIZ, CALCR, COL9A2, PEMT, HRCT1, MED20, SREBF1, ABCA1, CSHL1, SEMA3C, OR5V1, SLC66A3, FGFR3, TENT5A, HDGFL2, SCN4A, EIF3H, MTMR11, HLA-A, ZBTB7B, ZNRF3, LUZP1, PPIF, DGLUCY, PLCD3, MON2, SELENOP, APOLD1, SAR1B, BTN2A2, GPANK1, SCG5, CATSPER3, MICB, DKK3, TGFB2, GPD1, TMED7, KDM4B, NID2, NPAS2, MCC, TCEA3, APAF1, BMP6, TMEM176A, HMGA1, CFAP65, FILIP1, USP3, MSRA, HOXC13, ECRG4, POLA2, STON1-GTF2A1L, ARNT, FNDC3B, NCR3, RAPGEF3, STC1, VMP1, SLC22A3, TMEM270, RASA2, IL12RB1, EMILIN2, ZCCHC2, JAZF1, FOXP1, CYTL1, WASHC3, CPEB4, TKT, EML4, UQCRH, JHY, ELMO1, OTUD7B, CCDC3, SMTN, RAB26, NFATC2, PRTFDC1, ZNF462, ANO1, SMAD3, PLCE1, BNC2, MYO3B, PHF20, SYT12, SNAI2, ARMC2, FHL2, HMGA2, NEK4, ZNHIT6, STX7, RP1L1, PKD1, CSTPP1, HMCES, PPARD, MYO9B, ESR1, CNTLN, ACY3, C8orf34, ADAM28, LYZL1, HORMAD1, BLTP3A, ANAPC4, TSHZ2, ATXN3, CBFA2T2, SH3PXD2B, SMOX, GORAB, PTH1R, LATS2, DNM2, RXFP4, HLA-C, SH3YL1, CAND2, TFAP4, MXD3, LCORL, GIP, SUFU, MKX, ADAMTSL3, TCF7L2, PHTF2, LAMB1, CTBP2, KCNJ12, SLBP, CRPPA, SLC30A10, ZSCAN2, RGP1, EPB41L2, SENP7, CLCN6, MON1A, SCGN, KCNT2, RAMP2, ECHDC1, CSGALNACT2, ADAMTS5, CARMIL1, DBNDD1, KLHL31, PIK3R1, AMPD3, EZH1, CPD, NAT14, RALGAPA1, SH2B3, CDK10, TLN2, XKR6, OPRL1, TCF15, PCGF5, ZMIZ1, PRR5L, CDC42BPB, COL24A1, CLIP1, ANXA9, WNT4, NCOA7, FUBP1, MMP16, SAMD4A, SHBG, ZNF521, RAD51, VARS1, RREB1, TACC3, NUCLEOLIN, SDHA, INO80D, BICD2, ERC1, DNAH10, PRUNE1, GRM4, ANTXR1, ASTN1, SH2B2, NCOA2, TEAD1, CATIP, SRD5A3, CSPG4, ADGRV1, ERRFI1, UBA7, OPTC, NUP205, WDR81, VPS53, TSC22D2, MTOR, MMS19, SUGCT, TMEM165, ETAA1, COPG1, TNKS, RAD51B, EBF2, PITPNC1, MLXIP, EFCAB12, HLA-DMB, CCDC88B, ATP2B4, DYM, RFX7, AP3D1, FGF18, BTNL2, ELMO3, TBX18, CSMD1, RXRG, CEP63, PPARA, ITGB5, LOXL1, VGLL2, GSE1, CENPP, ATP6V0A1, TRIM41, BCL2L2, SPIRE2, NRG2, ZNF568, PLXND1, GLCCI1, BCAR3, CRISPLD2, AP3B1, GRB14, TMCC1, RIN3, SHC1, ZNF322, SEMA3D, GATA4, RNF157, SLC24A3, RARB, ADAMTS17, SFXN4, RBMS1, RPS6KA5, PPIP5K2, MRPS33, VPS45, HACE1, VEGFB, TAB2, SPTBN2, SHMT1, LTBP1, CNTN2, CHCHD7, SKIDA1, WHR1, LTBP3, HLA-DQA2, ELL, PRMT7, WNT2B, AKAP7, CASTOR1, NFATC4, ZSWIM2, UQCR10, BMF, GDF5, MROH9, FGF1, H4C5, EBF1, MAFB, HOMER2, DTX1, MATN3, PITPNM2, GAL3ST1, PARP12, SLC44A2, E2F7, NRP1, MFHAS1, FAM110D, NFIX, LMX1A, ABCB5, MNS1, MAB21L4, DOCK3, BOLA1, CDC42BPA, STC2, TRIP11, PITX1, TSPAN9, UBALD2, PTPN9, DLG1, KNL1, TRIM13, CYP21A2, ATP13A2, TSEN15, PRPF3, KCNQ1, ADAMTS9, ITPR2, HLA-DRB1, DDX17, NOTCH4, SLCO6A1, BEND3, C16orf96, PSTPIP1, ASZ1, KIF1A, PAPPA, TBX4, DAB2IP, CMIP, ATP2B2, SERPINH1, NFE2L2, WBP11, STK35, MRAS, PARPBP, GLT8D1, FOSL1, ID4, HLA-B, FAF1, LAMA4, BAZ1B, FER, TLL1, ATAD2B, VGLL3, SOCS2, CAVIN1, BMPR1A, SRP14, APOC1, BCL2, PSORS1C1, RUNX1, HLA-DQB1, PAPPA2, MITF, MAPK4, ADAMTS10, MYPN, IGF2BP1, RBBP8, ZNF367, ADAMTS6, UBE4B, CPA4, CRADD, PDE5A, BBX, ATXN1, ST7L, ADAMTS2, COL4A1, CCDC92, CLEC16A, SLC38A11, ZC3H7B, SLC35F5, FEZ2, NSD1, TMEM100, MEIS1, BMAL2, OR2J2, KIF9, FANCL, GLI2, ELOVL4, SNX10, OGFR, ERI1, AKR1E2, PDE4C, ZNF354C, ERGIC3, PIEZO1, SGF29, MEF2D, MYO18A, RFLNA, IL20RB, ADORA1, GABBR1, LITAF, SCMH1, GAK, SLC25A37, MROH1, TBC1D14, SHLD1, GPX6, SLC38A3, NCKIPSD, FBLN2, SPSB1, CAVIN4, PTPN14, MBD4, HMGXB4, TET2, PAM, BABAM2, FIGN, SPOCD1, EHMT2, PLEKHG4, TUT7, LTO1, NR3C1, PCSK5, STAU2, IGF2BP2, L3MBTL3, ADCY3, COL6A1, E2F1, HOXA9, TPCN2, ARHGEF15, TSEN2, ADAMTS3, HSD17B4, CCDC91, RORA, SLC28A1, USP49, TRMT11, PGP, ABRAXAS2, SSPN, KLHL29, EML3, CXXC5, MUC22, PKN2, NFATC1, EPC1, SPTY2D1, PPL, ARFGEF2, TNNC1, CREB5, EFEMP1, RILPL2, REEP3, PBRM1, EPHB1, HDAC7, KIF27, ATG7, DSE, HOXC4, SLC9A5, EDEM3, SUSD5, ANAPC10, HAPLN3, GATAD2A, MYEOV, MEGF9, UXS1, THADA, SCARB1, LY86, NSMCE2, CDKN2C, PTPRG, RAF1, ADH1C, KIF1B, ZCCHC8, ABT1, BCL7B, PKD2L1, PRDM11, GNAS, GH2, DEPTOR, CCDC33, TNFAIP8, HMGN4, TWIST2, CHD8, ANKS1A, ANO3, CENPW, UPF3A, HDAC11, ZC3H11B, MAP3K3, RBPJ, BHLHE41, FGFR4, FBXW11, RAB11FIP4, PLEC, PTCH1, ZFAT, METTL8, SLC35D4, ZNF318, PSMA1, DNM3, MFSD2B, KLF13, LRP4, TMEM175, AFG2A, RABEP2, ITGA11, EPO, FKBP5, NMT1, DRAM1, TTLL4, EYA2, SLC5A8, THAP4, IP6K2
Column: 41598_2021_89176_MOESM3_ESM.xlsx-leadSNPs-nearestGene
Caption: Supplementary Table S10

Paper: PMC8139988 (part 1 of 4)
